Source: Rummagene, which extracts columns of genes from supplementary tables. Genes are given as human symbols even where the study used another organism, and not in the table's order.

Genes (74): DCLRE1C, CHEK2, TOP3A, BRIP1, MCM2, XRCC4, FANCI, MLH1, ERCC3, RNASEH2A, RAD54B, SYCP3, NBN, FANCF, RAD51C, MLH3, RAD54L, GTF2H5, DDB2, LIG4, XRCC2, RNASEH1, RAD50, MCM4, POLH, RBBP8, FANCA, MCM7, RNASEH2C, FANCG, FANCL, LIG3, PALB2, RAD51, BRCA2, ERCC2, RAD51D, FANCM, TELO2, MSH2, BLM, LIG1, ERCC4, ERCC8, FANCC, DNA2, RNASEH2B, RAD51B, MUTYH, ATM, FANCE, MSH6, FAN1, UBE2T, ATR, XPC, RPA1, BIVM-ERCC5, FANCD2, NTHL1, MSH3, UNG, REV3L, XPA, POLK, SLX4, NHEJ1, ERCC6, ERCC1, BRCA1, TP53, PMS2, MRE11, BARD1
Column: Table2.XLSX-Sheet1-Unnamed_5

Genes (74): FANCD2, NHEJ1, SYCP3, BARD1, CHEK2, FANCL, SLX4, ERCC2, ERCC3, FAN1, ATM, POLE, MSH6, MLH1, FANCI, XRCC2, FANCM, MCM2, TELO2, MRE11, ATR, MUTYH, NBN, XPA, ERCC4, MCM7, PALB2, RAD51C, RNASEH2B, FANCG, FANCA, RAD51B, NTHL1, LIG3, RAD50, FANCF, LIG1, MSH2, MLH3, RNASEH2A, FANCE, LIG4, BLM, DDB2, XRCC1, ERCC6, RAD51D, XRCC4, RNASEH2C, BIVM-ERCC5, BRCA1, POLK, TP53, BRIP1, UNG, RNASEH1, FANCC, XPC, MSH3, RAD54L, RBBP8, DNA2, TOP3A, DCLRE1C, RAD54B, REV3L, POLH, BRCA2, PMS2, MCM4, ERCC1, PCNA, ERCC8, UBE2T
Column: Table3.XLSX-Sheet1-Table_S3_List_of_886_DDR_PVs_not_shared_between_African_and_non-African

Genes (70): SLX4, XPC, ATM, RNASEH2B, BLM, POLH, MCM5, RNASEH2A, RNASEH1, TELO2, ERCC1, BRIP1, MSH3, NBN, SSBP1, FANCG, DNA2, ATR, LIG3, FANCD2, BRCA1, POLD1, RAD51B, NHEJ1, TOP3A, MCM4, MUTYH, PMS2, MSH2, LIG4, UNG, BRCA2, FANCC, PALB2, FAN1, ERCC6, FANCF, FANCA, TP53, RNASEH2C, CHEK2, RAD50, LIG1, XRCC4, RAD51C, MCM2, ERCC2, FANCL, ERCC5, RAD51D, XRCC1, MLH1, ERCC4, RAD51, MCM7, RBBP8, XPA, ERCC3, DCLRE1C, MRE11, BARD1, ERCC8, FANCI, RAD54L, MSH6, NTHL1, GTF2H5, FANCM, FANCE, DDB2
Column: Table6.XLSX-Sheet1-Table_S6_List_of_DDR_PVs_from_ancient_humans

Genes (52): MSH2, FANCI, RNASEH2A, UNG, FANCD2, ERCC2, FANCM, BRCA2, ERCC4, MRE11, RAD51D, LIG1, ATR, ATM, POLK, PALB2, DDB2, LIG3, FANCA, ERCC8, BRIP1, XPA, RAD51, ERCC3, FANCG, DCLRE1C, FANCC, LIG4, BIVM-ERCC5, XPC, RAD51C, MSH6, RNASEH2B, GTF2H5, BRCA1, CHEK2, BLM, MUTYH, FANCE, RAD54L, POLH, TP53, MSH3, RAD50, MLH1, BARD1, RPA1, XRCC4, RBBP8, ERCC6, TELO2, PMS2
Column: Table4.XLSX-Sheet1-Table_S4_List_of_174_DDR_PVs_shared_between_African_and_non-African

Genes (77): FANCA, POLH, BARD1, SYCP3, ERCC8, RAD54L, GTF2H5, FANCI, NTHL1, FANCL, ERCC4, RAD54B, FANCM, DNA2, LIG1, MCM2, ERCC1, RAD51B, RAD51, TOP3A, LIG4, FANCD2, FAN1, ATR, RNASEH2A, REV3L, FANCG, CHEK2, DCLRE1C, POLE, XPC, RPA1, MLH1, SLX4, RNASEH2B, TP53, BIVM-ERCC5, ERCC3, ERCC6, RAD51C, MSH6, UNG, ATM, TELO2, XRCC4, FANCC, NHEJ1, LIG3, PCNA, MLH3, RBBP8, MRE11, UBE2T, XRCC1, RNASEH1, PALB2, BRCA2, POLK, RAD51D, MCM4, MSH2, PMS2, XPA, BRIP1, RAD50, MUTYH, BLM, ERCC2, XRCC2, RNASEH2C, NBN, FANCE, BRCA1, MCM7, FANCF, MSH3, DDB2
Column: Table1.XLSX-Sheet1-Table_S1_List_of_1_060_DDR_PVs_identified_in_Africans_and_non-Africans

Genes (63): FANCI, XRCC4, NHEJ1, RAD50, FANCC, NBN, TP53, FANCD2, ERCC8, FANCE, ERCC4, MUTYH, XPA, ATR, XPC, SLX4, ERCC5, MCM2, RNASEH2A, BRIP1, MSH6, POLH, FANCA, RAD51D, BARD1, RAD51, ERCC2, ERCC6, CHEK2, RAD51B, BRCA2, FANCG, RNASEH2C, MSH3, BLM, MLH1, RNASEH2B, ERCC3, DDB2, LIG3, DCLRE1C, ERCC1, UNG, NTHL1, RAD51C, TOP3A, TELO2, RNASEH1, MCM4, RBBP8, ATM, BRCA1, MCM7, FANCM, FAN1, LIG1, MSH2, LIG4, PMS2, RAD54L, MRE11, GTF2H5, PALB2
Column: Table7.XLSX-Sheet_1-Unnamed_2

Paper: PMC11211533
